Paper: PMC5550896
Gene lists read by software from the paper's tables and supplementary files (Rummagene). Names were converted to human gene symbols, whatever the organism studied; row order is not kept.

Column: v1.xml-Table_2-Gene
Genes (20): SMAD3, TGFBR1, BMPR2, ACVR2B, ACVR1, ACVR2A, BMPR1A, SMAD9, SMAD7, TGFBR2, TGFB3, SMAD2, ACVR1B, TGFB2, BMPR1B, SMAD1, SMAD4, SMAD6, SMAD5, TGFB1
